Paper: PMC11982486
Gene lists read by software from the paper's tables and supplementary files (Rummagene). Names were converted to human gene symbols, whatever the organism studied; row order is not kept.

Column: main.nxml-Table_1-Gene
Genes (43): CBL, ZEB1, FOXP4, CEP55, MAP2K1, YAP1, CYP1B1, SOCS1, TBX15, SLC1A5, CDKN3, VEGFC, ARL4C, CCND1, MMP14, JPT1, MARCKS, ETS1, ZEB2, PIM1, RAC1, G3BP1, HMGXB3, CDH5, PRDX3, ALPK2, TRPM3, CBX5, LMX1A, NPTX2, CSF1, SCARB1, TAGLN, IRF7, NUCB2, FBXO15, YBX1, SDC3, SLC39A14, NOTCH1, CCL22, HMGA1, CDH2

Column: main.nxml-Table_2-Gene
Genes (13): TRIM2, TIMP2, KLLN, MPP7, PDCD4, FOXK2, LATS2, HOXA5, KLF6, CTCF, ACAT2, TXNIP, FMR1

Column: main.nxml-Table_4-mRNA
Genes (8): SLC1A5, U2AF2, PRKCSH, JPT1, FBXO17, NPTX2, RAC1, HMGA1
